Paper: PMC8762260
Gene lists read by software from the paper's tables and supplementary files (Rummagene). Names were converted to human gene symbols, whatever the organism studied; row order is not kept.

Column: Table2.XLSX-Sheet1-HGNC_Symbol
Caption: Click here for additional data file
Genes (40): CDH11, PCDHGA2, PCDHGB5, PCDHGA7, PCDHGC5, PCDHGB1, PCDHAC1, PCDHB13, PCDHB10, PCDHGA12, PCDHGA4, PCDHB14, PCDHGC4, FAT3, PCDH1, CDHR2, TMTC1, PCDHGA3, PCDHGB4, PCDHB12, CDH3, CDH13, PCDHGA6, CDH2, PCDHGB2, PCDHGA11, PCDHAC2, PCDHB9, CELSR1, JCAD, FAT1, CDH18, PCDHB7, PCDHGB6, PCDHGA1, CPED1, FAT4, PCDHB11, PCDHB8, PCDHB4
